Paper: PMC5583518
Source: Rummagene, which extracts columns of genes from supplementary tables. Genes are given as human symbols even where the study used another organism, and not in the table's order.

Column: mmc3.xlsx-GO0019395-Unnamed_2
Caption: to be highly enriched in quiescent NSPCs (Figures 1B and S1D–S1F; Tables S1 and **S2**)  Table S2. Listed Are the Normalized Abundances of Significantly and at Least Two-Fold Changed Proteins Belonging to Different Gene Ontology Processes, Related to Figure 1
Genes (13): ETFDH, ECI2, IVD, ABCD3, CD36, CRYGD, GCDH, CRAT, ECH1, ACAA2, ACOX1, DECR1, ACADVL

Column: mmc3.xlsx-GO0006633-Unnamed_2
Genes (7): HSD17B8, ACSS1, ABCD3, ACACA, ELOVL5, ACLY, CBR4

Column: mmc3.xlsx-GO0022904-Unnamed_2
Genes (27): NDUFB7, NDUFB9, SOD2, NDUFS5, NDUFS7, NDUFB5, OGDH, NDUFB6, NDUFV2, NDUFA5, NDUFA12, MSH6, NDUFV1, NDUFB4, NDUFB8, NDUFS2, NDUFA9, COQ9, NDUFA10, NDUFS4, NDUFV3, NDUFS8, ETFDH, UQCRC1, NDUFA11, ALDH5A1, NDUFA8

Column: mmc3.xlsx-GO0006096-Unnamed_2
Genes (6): OGDH, HK1, ALDOC, PFKL, PDP1, OGDHL

Column: mmc3.xlsx-GO0008652-Unnamed_2
Genes (31): BCAT2, HIBCH, AARS1, SARDH, ADSS2, GPT2, GSTZ1, DTD1, BPHL, MCC, SLC27A1, CRTAP, ALDH1L2, PCYOX1L, MTHFD2, TST, DHFR, SERINC1, GGH, IARS2, BCAT1, ABHD12, AMT, ASNS, IVD, PLOD1, GCDH, DNMT1, DDAH1, ALDH5A1, CRYGD
